Paper: PMC10937763
Source: Rummagene, which extracts columns of genes from supplementary tables. Genes are given as human symbols even where the study used another organism, and not in the table's order.

Column: 40273_2023_1333_MOESM2_ESM.xlsx-Module_C-Section_C_Methods_used_to_elicit_stated_preferences_for_child_HRQoL
Genes (8): C5 C4A C6 C9 C12orf57 C7 C2 C3
